Paper: PMC10345746
Gene lists read by software from the paper's tables and supplementary files (Rummagene). Names were converted to human gene symbols, whatever the organism studied; row order is not kept.

Column: mmc6.xlsx-Sheet1-Table_S5_Genes_involved_in_platelet_activation_signaling_pathway
Genes (57): GNAI3, SRC, RHOA, MYLK, PIK3CA, MAPK3, F2R, GNA13, PRKACA, GP1BA, PRKCI, ARHGEF12, MYL12B, PIK3CD, ARHGAP35, ITGB1, MAPK13, GNAI2, MAPK12, ROCK1, ADCY6, GNAS, MAPK11, ORAI1, PIK3CB, PPP1CC, GNAQ, ARHGEF1, PRKCZ, PRKG1, ITPR3, ROCK2, PLCG2, AKT3, ADCY3, VAMP8, TLN2, PLA2G4C, PLA2G4A, AKT1, PPP1CA, RAP1B, GUCY1B1, ACTB, ITPR1, BTK, ITPR2, RAP1A, GUCY1A2, TLN1, PRKG2, MYL12A, ACTG1, COL3A1, PLCB3, PPP1CB, ADCY9

Column: mmc7.xlsx-Sheet1-The_specific_primers_used_for_qRT-PCR
Genes (7): PLA2G4A, CXCL8, CXCL2, CXCL1, GNAS, RHOA, CXCL10

Column: mmc4.xlsx-sheet1-Table_S3_Gene_involved_in_NF-κB_and_cytokine_signaling_pathway
Genes (397): TRIM62, NDRG1, EIF4G2, USP15, MAP3K14, GRIN2D, ITGAX, CBL, SQSTM1, VCL, STX1A, PSMA7, MMP2, CBLB, MAP2K2, MARK3, SHC1, PSMD9, CSF1, CAMK2D, RELA, FGFR4, PSMD2, PDGFRB, PSMB2, NUP54, ARAF, IL10RA, LGALS1, CEBPB, APEX1, EIF4E, RASAL2, OPRD1, PSMD11, TRIM5, CCL20, SPTBN1, NOD2, NDC1, BCL2L1, TRIM68, NFKBIZ, TRIM14, TLN1, RBX1, POM121, DUSP4, PSMB4, SH3KBP1, PSMA5, VCAM1, RUNX1, IKZF3, CXCL8, NFKB2, TXN, RAPGEF2, YWHAB, FOXO1, PSMC6, NUP133, RAF1, PSMD4, PTPN2, NUP214, PIM1, NUP42, RET, EIF4A1, RAE1, STX4, CRKL, CEACAM1, PSMC1, NRAS, PIK3CA, BIRC3, IL18R1, RIPK1, MAOA, EIF2AK2, MAP2K1, EBI3, ARIH1, NUP35, SPTB, IRAK1, TNFSF4, AKAP9, IFITM2, IFIH1, CXCR4, PPP2R5E, CRLF1, IL17RA, TPT1, HLA-DRB5, DUSP16, UBE2L6, PSMB7, PSMB6, PSMC5, MRTFA, BRWD1, NRG1, SOCS5, MAVS, MAP2K6, SOS1, DUSP7, FER, IRAK2, BRAF, NFATC1, TLR3, PML, TNFRSF11A, PVR, TNFRSF12A, TNFAIP3, CALM3, MAP3K7, LAMA5, NFKBIB, CNTFR, TP53, MCL1, CCL2, PIM2, RAPGEF1, ICAM1, TCF3, IL17RD, HMOX1, TRAF2, IL15RA, TRAF5, PRKACA, SOCS2, IL22RA1, IL27RA, PTPRA, IFNGR2, HSP90AA1, HLA-DPA1, TAP1, STAT3, IRS1, TRAF6, TOLLIP, SKP1, SRC, RIPK2, CYLD, DAB2IP, MAP3K8, CCL5, CXCL1, EIF4A3, PPP2R1A, PEA15, IKBKB, PPP3CB, ISG15, PSME2, PSME3, ARIH2, CD83, PLCG2, CD44, MT2A, VSIR, B2M, CISH, HSP90B1, UBB, IFIT2, NFKBIA, PTK2B, IRS2, BCL2, RAP1A, SUMO1, MID1, KRAS, PIAS4, CRK, PSMC3, BTK, EIF4E3, NF1, SPRED2, TNFSF9, LAMTOR2, FSCN1, FGF9, SPTAN1, PTGS2, FGF5, PSMB3, ANXA1, UBE2V1, CSK, NUP210, SEM1, NUP98, PPIA, HLA-B, PSME1, IFITM1, ITCH, MYB, FOXO3, CD276, EIF4E2, NEFL, MAP3K11, CDKN1A, ITGB1, IL32, NUP58, HLA-DRB1, SAMHD1, EIF4A2, KPNB1, NRTN, NR4A1, PSMA4, PPP2R5C, HLA-C, OTUD7B, NQO1, FAS, TWIST1, PSMD3, IL13RA1, SHARPIN, SOX2, CD46, BTRC, TRAF3, AKT1, FGF17, FN1, NFKBIE, HBEGF, MAPK3, UBA52, LIF, RORA, PEBP1, CEBPD, TICAM1, CD70, NOS2, STAT1, TNIP2, TNFRSF9, NUP50, RELB, IRF2, INPPL1, PIK3CB, HLA-A, CALM2, CD63, IL7, NUP160, TRAF4, GPX1, RAP1B, FLNB, NUP153, STAT5B, TNFRSF10B, XRCC5, IFIT1, IRF8, POU2F1, NUP155, DUSP8, CD40, VIM, PSMB1, PSMD7, PSMD10, CASP3, OTUD5, HLA-DQB1, IFIT3, RANBP2, PSMD8, IL6R, C1QBP, RASGRP3, PIK3CD, GRK6, LITAF, ANGPT1, NCAM1, NUP62, UBA7, IRF3, CABIN1, PTK2, GRIN1, ID3, DUSP6, STX3, EIF4G1, PSIP1, GATA6, NUP188, PSMA1, TNIP1, GATA2, TAB1, REL, CAMK2G, IQGAP1, CXCL2, TRIM26, TCF12, HLA-DPB1, LAMTOR3, MYC, EDARADD, NCK1, IRF1, TAX1BP1, PIR, PSMA3, DUSP5, HRAS, NLRX1, ADAR, IL3RA, TYK2, FGFR3, ATRAID, NFKB1, RPS27A, PSMF1, CCND1, FRS2, PTPN11, IL17RB, FLI1, TNF, CTF1, CEBPA, PHB1, POM121C, HSPA8, YWHAZ, NFATC3, JUNB, DUSP9, PPP2CA, SEH1L, CXCL10, CD82, PIM3, NUP88, PPP2R1B, IFI27, PPP2R5D, PBX1, PELI3, LIFR, TNFRSF1A, YES1, UBC, EGR1, ERBB2, SOCS3, RHOU, NFATC4, SHC2, RIPK4, TIMP1, ZBTB7B, PSMD13, IFI6, PSMB5, PPP3CA, FOS, PSMC4, PSMD1, DUSP1, BIRC5, TRIM8, USP18, PSMD12, PLCG1, VEGFA

Column: mmc5.xlsx-37genes-Table_S4_37_differentially_expressed_genes_involved_in_NF-κB_and_cytokine_signaling_pathway
Genes (37): CCL20, IL27RA, IL6R, IL7, TRAF2, IRF3, IL10RA, IL32, IL17RB, NOD2, IL18R1, TRAF3, CXCL8, TNF, NLRP6, IFNGR2, CXCL2, IFIT1, IFIT3, MAVS, CCL2, IFNAR1, TNFAIP3, CXCL10, NFKBIA, NFKBIZ, CCL5, RELA, TRAF6, CXCL5, CXCL3, IFIT2, TNFRSF9, TLR3, CXCL1, IL15RA, CCL8

Column: mmc3.xlsx-Cluster-Unnamed_12
Genes (179): CPS1, IL21R, MSMO1, ROMO1, ALDH6A1, ACTB, KRTAP19-3, TMSB10, COXFA4, FTL, UQCRQ, CST3, TAS1R2, SERF2, GPX1, FKBP1C, FABP6, NDUFB11, UBA52, IFI27L2, LRMDA, UQCRB, DBI, COX6C, NTS, CHP1, ANKRD1, S100A10, FGF17, ADAMTS16, NDUFA1, MT2A, ACTA2, CNTN2, COX6A1, LGR6, COX7B, FNDC8, SLIRP, MAP2K6, PNMA5, PPDPFL, NDUFS5, COX8A, SUCLG2, ATP5MK, CTNNA3, EIF3C, ATP5PD, N4BP2L1, FOLR1, RIDA, COX7A2, OST4, HLA-DRB5, CRYAB, FOXE3, BBLN, ATOX1, SH3BGRL, CLN3, CSTA, MORN2, RASGRP3, GPC3, PHYH, PDPK1, AKR1B1, HMGN5, PEBP1, COX7C, PCSK1N, ZNHIT1, CRYBB1, CTCFL, ALDH2, PACRG, CRTAP, ECH1, PLP1, INSIG1, KRT75, GSTP1, ASNS, ABRACL, ATP1B2, DHH, S100A16, ACAT1, C1orf53, BST1, CD53, ATP6V1G2, TRPC5OS, H2BC12, PLEKHB1, DES, SLC30A8, FER1L5, CCDC7, PRDX2, CKS2, ACOT4, IDI1, RAB3C, SRPX2, CAPN6, GPX4, SERF1B, SPARC, TXN, SYNDIG1L, CSDE1, DNAI2, CMBL, SPDYC, GABARAP, CA14, IFITM2, IL22RA1, GPM6A, UBL5, GNAS, EIF3I, ZNF185, CETN2, TAC4, PRR11, CNFN, MAP3K7CL, GM2A, BEX3, S100A4, FTH1, PVALB, ANXA1, ARPC3, GHITM, ENDOU, RPA3, COX5B, PDE6G, CCDC39, TNMD, DDIT3, HEATR9, MAP1LC3C, KRTAP19-1, IFI6, POLR2L, RLN1, MGAM, PKHD1, GSTM3, PPDPF, HMGCS1, KCTD16, PPIA, NCAM2, NOTCH4, TMEM230, SERPINA5, SYT5, TPI1, UCHL1, CRABP2, RCSD1, SRP14, PLAC9, CST1, KLF7, HLA-DPA1, ATP5F1E, SELENOW, HERPUD1, SNRPD2, COMMD6, CHMP2A, UXT

Column: mmc3.xlsx-Cluster-Unnamed_14
Genes (179): NRROS, DSEL, NFKBIE, SLC16A6, FZD8, PCDHGB6, TFPI2, C2CD4A, STX11, C2CD4C, KCNK13, IRF1, TIGD5, CCL8, C1QTNF1, XIRP1, IER3, KCNK9, MRM1, PTGER2, ZFP36, APCDD1, SOX30, IL32, FOXQ1, LRRC10B, IRX4, PTGS2, CXCR4, HILPDA, NRARP, NFKBIA, ZNF416, ZNF469, DEPP1, IFIT2, STPG3, CD83, KLF14, KCTD11, FOXA3, ZNF287, NRG1, HSPA6, BIRC3, RHOV, TSPAN8, TMEM229A, CALCB, PTX3, AKAP3, ZNF658, WNT7B, CYP1A1, FIBIN, GIPC2, DNAJC30, PRDM8, IER5, RGS2, BMP2, CITED4, CD69, EGR1, UFSP1, FZD9, LRG1, DISP3, CEBPD, INTS5, ARRDC4, NUTM2D, RELB, PPP1R3G, FJX1, SMIM10L2B, ABCA10, NEURL3, B3GNT3, CEBPA, CCDC184, VCAM1, CCNE2, ANKRD37, EBI3, ZNF14, BDNF, FOSB, GPR12, HCRTR1, FOS, SLC16A12, ZNF790, IZUMO4, FDXACB1, SPEGNB, ITGAX, GOLGA6L7, CXCL3, IFIT1, TRIM67, SHROOM1, TICAM1, CCL2, DDO, NFATC1, SHROOM2, GPR50, HSPA1B, ARL14, TNFAIP3, PLA2G4C, BDKRB1, MRM2, PAMR1, GRM2, H4C5, NLRP6, NKX2-8, KCNA3, SSTR3, CYP1B1, TRIM15, SLC2A6, HS3ST6, ATG16L2, ASB16, HRH1, SELE, EGR3, SDC4, LAMB3, CDC20B, TUBA3D, PROZ, HSPA1A, EGR2, IL7, VWA7, FRAT1, IL4I1, FRMD1, KLF10, RND1, ASB11, CXCL5, MAP3K8, GOLGA8R, GCOM1, RNF144B, LINGO3, ADM, ELF3, HDX, SLC2A3, NKG7, CENPB, NUTM2A, NEFM, GADD45B, CCL5, SLC32A1, ZNF837, RSPO1, ABHD15, IL27RA, AVPR2, HPS6, TRIM47, CSF1, ONECUT3, PCDH10, SH3TC1, SLITRK2, ICAM1, HAS3, GAB3, JUNB, IFIT3
